Paper: PMC6017718
Source: Rummagene, which extracts columns of genes from supplementary tables. Genes are given as human symbols even where the study used another organism, and not in the table's order.

Column: molecules-23-00095.nxml--Target
Caption: Green I (Applied Biosystems, Foster City, CA, USA). The designed primers were shown in **Table 2**  Sequences of primers used in real-time PCR experimentGAPDHFASFABP4OPGRANKLCOX-2MMp-3
Genes (6): TNFRSF11B, GAPDH, FABP4, TNFSF11, PTGS2, FAS
